Paper: PMC12316883
Gene lists read by software from the paper's tables and supplementary files (Rummagene). Names were converted to human gene symbols, whatever the organism studied; row order is not kept.

Column: 41419_2025_7904_MOESM1_ESM.docx-5-SYMBOL
Genes (72): ANAPC16, APCDD1, AQP3, ARHGAP42, ARHGDIB, BTBD19, C9orf78, CADM1, CAV1, CD300A, CD74, CDC26, CDK2AP2, CHCHD7, CMSS1, COPS2, CR2, DTWD1, EPHX1, ERLIN1, GALM, HMOX1, HSBP1, IGFBP3, INSIG1, ITGB3BP, LAPTM5, LEFTY2, LILRB4, LPCAT2, MED31, MFGE8, MLC1, MOSPD3, MPG, MTRFR, MYL6, NDUFB10, NFE2L2, NIPSNAP3A, NLN, NUDT16, NUDT2, PHF19, POLR3K, PPIB, PPP6C, RABEPK, SELENOT, SEPHS2, SERINC1, SFT2D1, SLC48A1, SLC7A7, SNRNP25, SPPL2A, STOML1, SULF2, SVBP, TAF3, TCTA, TMBIM6, TMEM14B, TMEM59, TMT1A, TOMM22, TPD52L2, TRAM1, TSPAN13, TXN, TXNDC12, ZCRB1
